Paper: PMC11582751
Source: Rummagene, which extracts columns of genes from supplementary tables. Genes are given as human symbols even where the study used another organism, and not in the table's order.

Column: 41467_2024_54480_MOESM6_ESM.xlsx-Figure_2-Fig_2d; 41467_2024_54480_MOESM6_ESM.xlsx-Figure_2-Fig_2e
Genes (9): LATS1, LATS2, MAP4K2, MAP4K3, MOB1A, MOB1B, MST1, NF2, STK3

Column: 41467_2024_54480_MOESM6_ESM.xlsx-Figure_S1-Fig_S1a; 41467_2024_54480_MOESM6_ESM.xlsx-Figure_S1-Fig_S1b; 41467_2024_54480_MOESM6_ESM.xlsx-Figure_S1-Fig_S1c
Genes (19): LATS1, LATS2, MAP4K1, MAP4K2, MAP4K3, MAP4K4, MAP4K5, MINK1, MOB1A, MOB1B, MST1, NF2, SAV1, STK3, TEAD1, TEAD2, TEAD3, TEAD4, YAP1
